Paper: PMC10729795 (part 1 of 3)
Gene lists read by software from the paper's tables and supplementary files (Rummagene). Names were converted to human gene symbols, whatever the organism studied; row order is not kept.

Column: NIHMS1945785-supplement-MMC2.xlsx-Table_S1-Unnamed_1
Caption: loci identified from genome-wide association studies (GWASs) show that exact replication can be challenging (**Table S1**)
Genes (22): ITGB2 IFNGR1 MIF GTPBP1 VEGFD ARF6 XPNPEP1 ADIPOQ ADD3 MAN1A2 EFEMP1 UBL3 VEGFC ADIPOR2 VEGFA VEGFB GPC1 XPNPEP3 HOXC13 ADIPOR1 IFNGR2 IL18

Column: NIHMS1945785-supplement-MMC2.xlsx-Table_S1-Unnamed_23
Caption: loci identified from genome-wide association studies (GWASs) show that exact replication can be challenging (**Table S1**)
Genes (20): VEGFB ADIPOQ MAN1A2 ITGB2 XPNPEP3 VEGFC IL18 GTPBP1 UBL3 HOXC13 ADD3 ADIPOR1 IFNGR2 ADIPOR2 EFEMP1 MIF IFNGR1 VEGFA ARF6 GPC1

Column: NIHMS1945785-supplement-MMC2.xlsx-Table_S2-Unnamed_16
Caption: loci identified from genome-wide association studies (GWASs) show that exact replication can be challenging (**Table S1**)
Genes (115): KIAA1217 IL4R ALG1L2 ZPLD1 GPAM STARD6 SMARCA2 TJP2 NR2F2 ZBTB7C CCDC141 GRIK3 TMEM135 RAB20 SLC1A7 STRN3 CREB5 COL23A1 GOT2 DIAPH3 PDZRN3 BNC2 BORA NKAIN2 ARB2A AADAT NCR1 AFAP1 ASCL1 ANKFN1 EPHA7 VEPH1 CSMD1 TTLL5 TTN ESYT2 PKD2L2 ZNF385D CATSPER4 PRKCH SDHAF3 FSTL5 PLPP3 SEMA7A AFG1L LDAH THOC7 ACTBL2 TUSC3 WNT2B SOX17 NME5 GABRA4 EDN3 FCGR3B TBL1XR1 TUBA3C TECTB TRAPPC9 SV2B CHST11 AHRR SAP30L FEZ2 GFRA3 MACROD2 TMEM147 CHCHD6 ADGRL2 HTR5A CALN1 NFIB BCL6 CHSY1 MZT1 SLC34A2 TMEM270 ARHGEF37 TMEM154 FAT3 FRMD6 MAP1LC3C GYPC CSNK1A1 CAPN9 FHIT DLX1 PTPRD C3orf49 PAH PATJ GLIS3 RP1 ACTL9 GPC6 GAPT RBM43 NRXN1 BICC1 OAF NLRP7 RELT FAM13B NRG1 CCNG1 PRICKLE1 ASGR1 LMO2 CBLN2 SCN9A RXRA ADGRE1 PALMD SORCS2 TSPAN12

Column: NIHMS1945785-supplement-MMC2.xlsx-Table_S3-Unnamed_2
Caption: loci identified from genome-wide association studies (GWASs) show that exact replication can be challenging (**Table S1**)
Genes (2429): YTHDF2 PDPR FABP5 H6PD TEX264 ACTR1A CYC1 PSMA3 DDA1 PPIL2 AP2A2 CDH16 ABCB10 DOCK7 TMEM201 RPAP1 DPM1 CEP192 KRT78 WDR26 NXN CDKN2AIP SLC6A6 RPL7 PRKDC RIF1 XPO5 PML CLGN PHLDB1 SERPINE2 SCYL2 STS RPS27A VRK2 PRXL2A RBFOX1 TMEM242 LDLRAP1 N4BP3 BTAF1 CEP290 MRPS7 MAPK6 CPT1A KHDRBS1 FBXO30 RPL4 H3C2 PKD2 GOLGA5 ATP23 HSP90AB1 NF1 SEPTIN7 LRRC59 PCP4L1 PTGES2 CDC37 COPS2 AKAP13 PSMD4 NUCB1 RPL31 LDHB ZNF618 TGFB1 IPO4 SLC71A2 CDS2 QRICH1 CCT4 SPATS2 PARP9 MFN1 TGM2 REEP5 SEC61B AFAP1L2 TUBG2 FIP1L1 ECH1 PDS5A COL7A1 DPF2 WDR35 PSMA5 KIDINS220 SPG7 HEXA TUBGCP6 POLR2A PES1 NT5DC2 KCNH1 PNKD GANAB ACLY EEF1D CDK17 TCTN3 POLR2C SNRPD3 FAF2 BLK RICTOR CHTOP MDH1 SETX KIF5B TADA1 NME2 ATP6V1H FTL TRMT1L ZBTB41 ARAP1 TRIM37 RPL9 MBOAT7 P4HA2 VPS16 KRT73 LGR6 RPL14 CALU USP24 KLHDC10 TAMM41 KRT85 AKAP10 LGALS3BP TDRKH GPRASP3 KRT17 CAV1 RBM14 LRRC8C NAV1 SENP1 GDI1 PFKM IARS1 OBSL1 THAP12 UMPS ATP1B1 TM9SF3 QSOX1 DARS1 ACD RTN4 PFKP HSPA2 HOOK2 SFXN3 SEC61A2 HOOK1 RPS9 ANKRD52 JUP NMI LRRCC1 TWF2 FH ENTPD5 SGTA POLA2 NOP58 PLXNA1 ERAL1 DHX40 RSU1 FLG GNL3L EEF1G FHAD1 DDX17 TUSC3 SUCLG2 ECSIT ARHGAP29 PDZD2 ERMP1 PSMD3 DNA2 YWHAG PCOLCE MAP7D1 FKBP10 CERK CDK9 HERPUD1 PPP1R13L FMR1 MPDU1 PRPF39 ATP6V0A1 SF3B1 CCZ1B SMG7 KRT6A RPL13A ATP2A2 NUDC KPNB1 NOTCH1 ELP2 MEST DMAC2 MBD2 IFT56 LGALS1 PUS1 RIPK1 IRAK1 NES STARD13 GSR STRN3 COG1 ADD1 STXBP2 ERC1 AATF PDE2A IFIT3 SMN1 RFC4 RNF214 CEP170 HSPG2 FANCI GALNT3 LIPN IRF4 CLPTM1 DDX49 SLC35B2 FMNL3 ATP13A3 MAP1B UXT WDR48 WAPL PRIM1 ITM2B USP10 MUS81 TLN1 APBB2 RANGAP1 SLC33A2 PSPC1 PRPS1L1 HNRNPH2 SNRPF RCN2 DYNC1H1 TCOF1 CCT7 P4HA1 ASAP3 GATAD2A PPP6R3 FBN1 CTU2 MAP4K4 PLEKHM1 STN1 SMCR8 CKB BBS1 DDOST UBE3C TFRC VAC14 PSMD13 ANKHD1 HNRNPA3 RAI14 TBC1D7 PARD3 CYFIP1 PRKCSH CPLANE2 RDH13 PYGB AHI1 MIMS1 PCBP1 GAS6 CDC73 AHDC1 LTV1 ATP5F1C EEF2 SDC4 PANK4 MCM5 FOXP4 ALMS1 ABHD6 FGFR2 DHRS3 HSPH1 CUL3 EZR LPCAT3 RIPK3 AGRN DECR1 THAP4 SCIN PDCL MTREX TMPRSS12 HSPA6 MLST8 IFT140 QSOX2 NDUFA13 RIOK2 ITGA11 TMEM161A ERH TBC1D5 MRPL46 IQGAP1 UNC45A DES PSMA7 EIF3G RFX3 DLAT MADD EIF4A3 RBM3 IPO11 HEATR1 RPS6KA4 MAGED2 AFG2A FAM184B PLCG1 BICC1 HELLS ASPM VPS4A RPS27L SCAP TCP11L1 TOX4 HNRNPUL1 FKBP8 UCHL1 FANCD2 BCL7A MARK3 SLC25A13 FLOT1 FLNB MTO1 PRPF31 CCT5 UTP18 STAT3 NUP160 KTN1 SRPRB RBMXL1 TUBB2B P4HB ZC3HC1 PEX3 DSG4 ELAVL1 POMGNT1 MCCC1 SAR1A CACNA1E XPO7 NFKB2 ITM2C TTC27 VMP1 MYO9A DYNC2LI1 POP5 AHNAK2 RASL11A HUWE1 SUPT6H CDC5L APBA3 SPRR2E NOM1 VANGL1 ACTB RHEB PTPN21 FMO2 TRIP13 ADAMTS5 CHTF18 RBBP7 DDX56 PON1 MGAT1 CCT6A HNRNPF TBCD RELA PRPF40A ADAMTS4 RAB14 MBOAT1 RAB3C MYO5A DAPK1 TUBGCP4 NTN1 MRPL23 PSMB5 FBXO2 STK16 POLG CHST14 BRIP1 GEMIN4 TULP2 TUBB PHLDA2 MCM6 DPP9 DDX3X CEP55 NVL MICAL2 FARP1 MEX3D FBXW8 KRT33B ZW10 HNRNPD TMPO EIF2B4 MCF2L GPC4 CDC16 GTF3C2 BIRC6 SYVN1 ANKRD28 MAP1A SCCPDH CDH2 PSMD12 MARK2 STING1 GOLGA4 SSR1 LMNA U2AF2 LAD1 PHKB DDAH1 AUP1 CCT8 XPNPEP3 PCBP2 TGFB2 SMPD2 PABPC1 TSPYL1 KPNA2 RBMS1 IPO7 PHB1 ANXA2 AP3S2 TMEM109 FERMT2 NCAPG2 CAPRIN1 TMEM209 NUDT3 IQSEC1 PDCD4 KLHDC7A ARHGAP8 MMS22L SSRP1 ORC6 BRCC3 CDC42BPG PPP1CA LSM14B PDCD11 RCE1 CDC7 PLCD3 ACADVL STX7 SURF4 TUBB8 CHPF2 ABRAXAS2 PFAS DTD1 NDUFB5 CAVIN1 STT3A SV2A FRMD4B DOCK6 PSMC4 SPNS1 MYO10 GTPBP4 GAR1 ANK3 GLG1 PUM2 NAP1L4 UQCRFS1 HTT PEBP1 PABPN1 KRT35 LSM12 ACADM TRIM21 GTF3C3 KIF2A RANBP10 ABCB6 SLC33A1 GIGYF2 RNGTT TSC22D1 ACTN4 FLG2 TCTN1 TRIP11 PPP2CA GET1 EEF1A1 CTC1 ARL1 PEX26 VPS13D NDUFS1 EIF4ENIF1 SNU13 NPHP1 TCTN2 INTS6 COPS8 INVS SH3BP4 ENTPD6 ATAD3B KDM1A FADS1 TUBA1C KRT31 SFPQ PTCD1 SIK2 KIF1A GSTZ1 FARP2 CSE1L CDK5RAP1 TM9SF1 SUPT5H BAG2 ENTR1 MTMR6 HYLS1 HOXB6 YBX1 CCN2 WDR6 SCMH1 HSD17B4 NDUFB10 PFKL RAB3GAP2 UBE2V1 FRAS1 MTM1 KRT15 MYO9B LRRIQ4 DENND4C PISD NHSL1 LRBA KIF7 SFN PSMD11 CDKAL1 NOB1 NRBP1 AAK1 GET4 TYW1 EIF2B5 YWHAB NEU1 KLF16 KRT16 PLD2 LRRK1 TULP3 LLGL2 SYMPK DNAJC3 PLA2G4A OGT HNRNPU YWHAH RAB35 PRKAG1 POLR1B NME3 RANBP9 RPS6KA1 FLNC TACSTD2 ATG2B DIP2A UBR2 MCM3 PSMB3 AKAP8L SYNGR3 MIB2 KRT83 RUSC1 SLC12A2 ANXA3 VPS13C ROCK1 PSMB6 LMF2 PIGG UBE2S INTS8 RRP12 ERCC6 EXT1 TMEM126B IQCB1 KIF14 AP1B1 ALDH1A3 MGRN1 SPINT2 GLYR1 USO1 TNPO1 BYSL TARS1 YKT6 HSPA1L YY1 FDFT1 PLXNB1 PTPN14 HMGCR DECR2 ERGIC1 ABCC1 PCMT1 PAXIP1 POLR3B SLC25A10 HSPD1 EIF3D NME1 RNASEH2C TOR1AIP1 KIRREL1 CUL4A ZCCHC8 NPM1 HAX1 ACTL6A GPN3 RAD51D ANKRD44 SCAMP3 DDX11 PEG3 DENND3 MYH14 TMEM33 SEC31A BAG6 PLAT NUMBL SVOPL SNRPE PDGFC PRPF19 DSCC1 ACTA1 RAD21 UBR1 KANK2 URI1 CCDC102A YME1L1 GCDH CLK2 CDC42BPB PRSS1 PPP2R1A KRT82 ATP6V1D DNAJC7 PTPMT1 USP40 TARDBP MRPS10 STIP1 ETF1 RARS2 RPS28 AGAP1 RO60 CDK2AP2 ATP5MK ADCK1 SLC27A1 MDN1 SLC25A19 CDSN RAD51 PHGDH PSAT1 RHOBTB3 DCAF12 NRF1 EXD2 PEG10 KIF23 ZDHHC17 DKC1 CKMT1A BCL2L13 PYCR1 ESYT1 CEP97 LOXL4 CENPO CCDC191 ARID5B PON2 KRT1 SAFB2 PPP2R2A KRT10 GIMAP8 TARS2 NUP210 GNAI1 CBY1 CDC23 PCMTD1 RPL10L PRIM2 LCA5 YIF1B DCAF8 IDH3B NMT1 LRRC2 FBXL18 LRRC40 POLR2H UBA52 KRT81 RPL7A NACC1 DYNLL2 KRT18 PSMA6 TUBB6 NR3C1 RPL38 HLTF KNTC1 SLC25A30 MAPRE1 HELQ STAT1 DCAF11 FAM120A MACO1 TAF6L DCAF7 CALM1 SENP3 TIMELESS IFT172 MRPS26 LSM14A SPPL3 DLG1 SLC7A5 AGK DNAH2 PPP1CB SLC25A17 AP4E1 PRKAA1 PSMD8 SLC25A29 NSUN2 ATM PTBP1 POLDIP3 RAD50 UBR4 EMD PRDX3 MRPL4 PTGES3 TPRN MAP4 PPOX PLOD3 STX12 PEX1 SEC16A CAP1 PSMC5 SHQ1 STIL MAST2 SACM1L RPS18 POLRMT PUF60 PRPF6 SNX9 HERC2 BRF2 POLR1C SACK1D WFS1 WDR20 ITPR1 SNRNP200 A2M ATP7A GCN1 MAGED1 ELOB HS6ST1 FAM90A1 BBS10 SLC35F2 MAST1 CDCA7L NEK1 INCENP CLMN KRT74 ABCF2 SLC39A7 CSNK2A2 PITPNM1 NCAPH KCNMA1 HDAC1 MAN1B1 H2AC12 EFEMP1 PDE8B BCLAF1 CPEB2 MAN1A2 POLD1 CAD POLR1A MAGT1 DSC1 TSEN34 ANKZF1 ZMYM4 RPSA ACOT9 FKBP9 ARMC10 ALG2 LRRC58 SIPA1L1 CSTA KRT7 TNS1 PAX2 DYSF NUP155 KPNA1 PSMF1 AHSA1 TANC1 TRRAP CDH1 SNAP29 GBF1 BUB1 ATP5F1A TUFM SGSM3 PRR5L GEMIN2 AP3D1 DDX23 DDX21 FASTKD1 MYO5C CNKSR3 MAPKAP1 DDX41 PKN2 DDX31 CPSF1 USP19 CLINT1 EHD1 AKAP12 KRT9 UBE2D2 PWP1 GTF2I CRYAB FURIN KLHL26 SQOR PSMA4 SUGT1 DNAAF10 MRPL13 NEDD4 PLEC TBC1D4 PCP4 ORC5 ERO1B NUP153 SCD NHP2 DAPK3 PCLO TBC1D22A LANCL1 TNIP1 SQSTM1 SLC16A1 PRKAR1A OS9 GGT7 MAG SLC25A1 FXR2 RPL12 DHX9 ALDH18A1 HNRNPH1 UNC119B LOXL2 TTC13 RRBP1 SMG8 SMTN MICU1 MAP3K6 RABGAP1 COG4 PRRC2B SEC62 ARF5 CDC42EP4 PGD SYNCRIP RHOT1 SEC61A1 POGZ FGD5 FLNA EEF1B2 SHC1 SLC5A3 CSNK2A1 SLC25A3 PPP1R12A RPS29 RPS10 AIMP1 UBAP2L RPS16 USP31 PI4KA DYNLL1 TMX3 EI24 NUP85 TRIM34 CTNNB1 DDX52 NHLRC3 ETFA ETV3 PBRM1 RNF2 PSMB4 SKP1 TTN ACTC1 VPS52 RPA1 TIMMDC1 SCAI SAMM50 NDRG1 AKAP8 CDH6 OXSR1 STK38 KRT76 SLC25A20 HDAC6 CIAO1 HSPA8 TNS2 SDC2 ILK CUL4B EFTUD2 PTPN13 SYN2 HDLBP HPS5 NCDN G3BP2 HLA-A SF3B3 CLTC CDKN2A RPL22 TIMM50 PSMD10 NDUFS3 DNM1 TCHP MAD1L1 CCDC88A PATZ1 DNAJB6 STEAP1 SEPTIN11 RUFY2 RPL30 GTF3C1 RPS19 HNRNPA1 TRO CDC6 TUBB4B ITGAV HNRNPUL2 DNM1L TJP2 TUBGCP2 MTOR TSR1 RPS14 NAT10 TUBA1A TRPV4 KRT71 DNAJB12 PSMD7 LUZP1 PDHB LMO7 MOGS SIM2 HACL2 NCAPD2 FN1 EHD4 EXTL3 ANAPC5 EIF2AK3 HMCN1 NOL9 NCAPH2 SNX13 VASP DDX19A PSMB7 RUVBL2 RPLP1 LTF UTP15 RBPMS RNH1 KIF2B SAMHD1 TIMM44 GSTM1 ARMC6 PRR14L TJP1 CTPS1 SLC38A10 EPRS1 KRT33A SYNE2 RLIM UBB FLII CC2D2A ACACA PRDM16 HADHB DDX24 HNRNPH3 HSP90B1 LINS1 SPTBN1 ACSL5 MPO BAX PXDN PAX8 MFGE8 TTC28 ACOT8 NCAPG ESYT2 KRT4 PSMA2 CACYBP RACK1 ASH1L PLOD1 PLVAP KIF1C BOP1 WDTC1 HNRNPA0 RHOT2 SH2B1 RGS12 RAP1GAP2 PHLDB2 MCM2 ACSL4 DSG1 ZFR FRG1 MAEA PPIL3 NCSTN TAF5L ZC3H18 MARCKS TGFBR2 LONP1 ATR YWHAQ TMEM165 CKAP4 HSD17B10 AK5 VEZF1 LRP1 DHCR24 DHX36 RPL19 PKHD1 KRT6C DLL4 SLC25A23 H4C1 RPGRIP1 CHEK1 SCO1 LUC7L2 MARCHF7 N4BP2L2 ESRP2 PLAA MLF2 MEN1 LGR4 QDPR CUL5 POLE PDK3 POLR2E PSMD14 HERC4 CHCHD6 GGA3 PPP1R18 TRIM41 ANKRD17 LPCAT2 SLC68A1 MLIP OXCT1 COX5A ALDOC DNAJB1 TCF7L2 HSD17B7 AURKB VANGL2 HADHA ABR MRPL39 COL1A2 MOV10 NDUFB11 E2F7 BDH1 HGS ARPC1B IGF2BP2 HSPB1 AHR DGKD PRKCD PLEKHH3 TBC1D15 RAD17 DAPP1 HEATR5B TOMM22 TULP1 RNF126 RPL23 LPAR6 DDX6 CKAP5 SEC23B IMMT RRM1 HS2ST1 NEK4 PCMTD2 EPHX4 IPO13 RRM2 PLK1 ACTN1 MYO19 SLC9D1 SERBP1 RPN1 SREBF2 MRPS22 CBX3 APP NUDCD3 RAB11FIP5 ZC3HAV1 INTS3 STK3 DGKE SFRP1 VPS13A NUMA1 CHPT1 COL18A1 CLEC16A SEC22B PLEKHG3 PEA15 HECTD1 RABEP2 ACAD9 UBXN4 ANKFY1 TIMM21 KRT19 CHCHD3 CETN2 DCAF1 PRRC2C FADS3 SCEL TFB2M DCTN4 RPGRIP1L RAB18 NEDD8 SLC38A7 RPL27 SMARCA4 AARSD1 ESPN PKP4 NUBP2 SMARCD3 PSMD5 SP3 ACAA2 MLEC XRN2 KLHL11 RPL22L1 HOOK3 COPE DZIP1L SCYL1 KRT75 SEC14L1 KPRP PELP1 YWHAE CDKL4 PRSS33 SNAP47 DNAJA1 COX4I1 NUFIP2 MYLK TXNL1 DCTN1 RTN3 FASN SH3BGRL2 HSPA1B KRT86 CALB1 DCTN2 PRPF8 GATAD2B NUDT21 GTPBP6 TSLIG3B PIGX SLC35E1 MAP4K3 PRKACA CLN6 DLG5 DRG1 TELO2 MAP2K7 HOXB7 LRCH3 REPS1 LYZ ANXA1 AP1G1 SEPTIN9 FOXC1 NBEA PLD1 NEURL4 COXFA4 MAP7D3 GPS1 WNK4 MCFD2 LAMB1 ATAD3A BMP1 CBR4 RPL24 CHSY1 SACK1H HBA1 XYLT2 ACTR1B COMT FTH1 TOR1A PSMG3 EWSR1 MASTL PUM1 SHROOM2 ACTG1 AIMP2 IDH3A AHCTF1 MFSD1 ALG13 STOM PTPN11 WDPCP TACC2 RPS15A HPSE BCKDHA RBMS2 CALD1 HSPA4L FRMD6 COQ8B PPAT PRKD2 NUP88 PPP6R1 AIP FTSJ3 NEK9 ALDH3B1 DHRS7B PIK3R4 GAK PEX6 PPP1CC FADS2 DNAJC11 YTHDF3 OSBPL8 TOR1B ARL8B SDF4 AFAP1 PIGT MCM3AP POU2F1 AHNAK WDR76 RAVER1 HAL HSPA5 KRT3 LDHAL6A EIF4A1 MYBBP1A UBC SMC5 ARHGEF17 KRT2 NPHP4 EHMT1 RBM39 GRSF1 KRT14 SLC1A5 SARS2 SMARCAL1 QRSL1 EIF3L ALYREF RBL1 PTBP3 IMPDH1 NUP205 TUBG1 TSC22D4 DDX1 HNRNPA2B1 NMT2 WWC2 CNOT1 ACIN1 GEMIN5 UTP20 MCM4 CRLS1 NCOR2 HIRIP3 ST3GAL5 NDUFV1 TUBB3 PSMC2 VAMP2 SLC25A12 SND1 LAS1L VIM MTHFD1 CUL1 NBAS DDX3Y DAP3 PTOV1 U2AF1 NPRL3 GTF3C5 LIMA1 INTS4 MYO1B LEPROT FGF2 CHD1L SEMA3C RIBC1 MSTO1 PPP2R1B GPR143 PRKCI GPAM CETN3 COX15 DCAKD CPSF2 NUP188 RFC1 DIP2B ATP6V1A ATP5F1B TMEM127 SLC25A5 CPSF4 FASTKD5 SRRT MYNN COL1A1 APOL2 CARMIL1 CANX SPARC CPSF3 TRIM27 IPO9 TRIM32 LY75 PIMREG NUP214 WDR19 PRDX1 SPART MYL6B CORO1C RPL11 EIF3A NAP1L1 COQ2 UBR5 PCM1 NDUFS7 GUK1 ASAP2 RTTN NDUFA8 UQCRH KRT39 KHSRP CENPP ERLIN1 ADAMTS12 IKBIP SLC25A6 FSCN1 ARF6 SRSF7 PPP6C PCDHGC3 HRNR EIF4G1 MAP2K2 CEP135 PSD3 AP1S2 UBE2K PIP5K1A MTA2 PRSS3 MRPS27 SGPL1 UNC119 CPLX1 KCMF1 SFXN2 PURB ELL3 CKM WDFY3 PSMB2 GMCL1 SLC35A2 HAT1 NONO RIN1 SUN2 CSNK2B GPNMB USP9Y GLUD1 NCAPD3 PGK1 TBC1D2B PGAP1 HCCS MSH6 PELO EIF3F LMBRD2 PSMA1 RBM7 LTN1 DNAJC16 GTF3C4 CEMIP2 SLC1A4 AAMP PYGL SQLE HEATR5A RAB33B ACTA2 SEC13 TAF1 LRRC1 SLC20A1 ZNHIT6 MRPL21 SLC15A4 TFIP11 RANBP2 SPG11 STK4 SLC25A22 ERCC3 PGAM5 SLC27A4 PDPK1 SEPTIN10 ELOC STUB1 BAG3 COPA ADRM1 RRAGA CHD8 UBE2Z TUBB2A TLR9 RPS3 CSNK1A1 RNMT ERC2 PPP2R5C ATXN10 SETDB1 VRTN TRIOBP EIF3M CTNNA1 TBC1D17 HNRNPK LETM1 ARCN1 WDR77 EIF5B FARSA BUB3 CHPF PKP2 CHD3 GUCY2C C3 HNRNPR ARF4 LARGE2 CAPN1 RAB10 XPOT SHOC2 MAP4K2 VPS53 SERPINB12 NACA SALL1 KRT23 HPS6 MED23 RPA2 CDIPT SSR4 RFC2 FECH SCO2 B3GALT6 TRAPPC10 LRP2 BPNT1 MTMR4 ISG15 PSMC3 FANCA PGRMC2 NDUFS2 RCN1 SMPD4 KLHDC3 CCT2 PSMD1 ALG1 CDK4 SLC25A28 THADA PAICS KRT13 MBIP GALNT10 GSN PLEKHA5 PPP5C LRWD1 DGKA CUX1 LYPLAL1 RCOR1 ZNF644 RAB3GAP1 TBL3 IGLL5 COQ5 H2BC3 GAPVD1 MSN RPLP0 STXBP1 S100A8 METAP2 DCK PGAM1 AFG3L2 RPTOR PSMC1 EGLN1 ALS2 CALCOCO2 SPTAN1 ELP1 PHLDB3 PYROXD2 CAND2 TUBGCP3 NQO1 FIS1 SIRT1 EARS2 SLC2A1 SYNGR1 CCT3 TRIO KRT79 ALDH3A2 CNTNAP1 TBP DDB1 CPSF6 USP9X PRPSAP1 EXOC3 HJURP PAK2 FEN1 DNAJA4 DCAF6 FHL2 PTTG1IP RFC3 SMG1 NARS1 DNAJB4 KLHL21 AMFR ATP2C1 RUFY1 PDIA6 RBM15 SNX18 FRMD4A SLC25A11 CNOT7 LAMTOR1 BAZ1A LUC7L MTR DEGS1 TBCCD1 RPL3 PASK CYBA LUC7L3 TRABD SMARCC2 TUFT1 NUMB SP1 NEK8 FAT1 SUCLA2 NCCRP1 GIGYF1 DNAJC13 MRPL22 THBS3 GDI2 CORO1B SAMD10 KRT72 EDEM3 RAD54B STK11IP EIF3I UPF2 TCF12 TAF1A FIGNL1 ADAMTS1 BARD1 DBN1 MYEF2 OXA1L ARAF WDR45 NDUFB4 HSP90AA1 MTFR1 UBE3A CDC27 BRWD1 CD2AP INTS1 SNX2 SMC1A EXOC6 INTU SOAT1 POLR2B PDLIM7 CMYA5 LOXL1 JCHAIN DNAH5 SMC3 CUL2 TSPOAP1 SMC6 RUVBL1 WNT16 RPS4X ARFGEF1 DUOX1 DMAP1 GTF2H4 NUB1 TSC2 GPX8 NUP93 KRT8 CDK1 CNN2 STAU1 PCBP3 JAK2 H2AC1 GAPDH SPTB RPL6 SSB PEX11B PDXDC1 LRRIQ1 KRT77 HSPBP1 AP1S1 DYM CAND1 HSD17B12 RAF1 RAB8A PDE4C BSG FIZ1 TRIM28 TOP1 ERF RFWD3 ALDOA EIF3E MYL12B SNTB2 ENO3 WDR12 DVL2 TUBA1B WDR62 KRT5 LOX SMARCAD1 COPB1 PYCR2 SMARCE1 PRRC2A ILF2 ARG1 ERBB2 DPYSL3 NISCH YWHAZ NUBPL KRT80 ATPSCKMT ZBTB20 PIAS4 SNRNP70 NFKB1 ADD3 DSP HNRNPAB TMTC2 EXT2 RAD9A RPS11 NOP56 CLK1 RNF213 LAMP2 SORL1 RPS5 OFD1 MCL1 SH3KBP1 CALML3 CNTNAP3 RTKN NEK10 TUBA4A CISD1 VPS8 EDIL3 RPS27 VBP1 MKI67 FIBCD1 METTL16 MYH15 ABCA4 KIF13A B9D1 CDC42SE2 DPYSL2 ERCC2 DNAJA2 PBXIP1 TK1 DYNC1LI1 ARL4C COG2 ZWILCH SMARCA5 USP7 DCD HNRNPA1L2 MYH9 XPO1 PRPF4 ASPH INTS11 ALDH1B1 ITGB1 SZT2 DPY19L1 MRPL43 GMIP CYP20A1 RUNX1 CCP110 NEK3 AP2A1 DOP1B AP2S1 PLPP3 DNMT1 LPIN3 RDH11 DNAJC10 STAM WDR7 TOP2B RINT1 PRMT5 SEC11A MGAT2 ARF1 CPSF7 FCHSD1 RPL8 UBE2V2 LPAR2 ANGPT2 PSMC6 EGFR DUSP16 STEAP3 UXS1 SSR2 HSPA1A RAB1A STX6 MTA3 MCM7 SALL2 PAN2 PCNA GNAS SLC16A8 EIF2S3 FUBP1 RPN2 IGF2BP3 ABCE1 COPB2 RP2 DYNC1LI2 HRG PIP5K1C RRN3 TPM1 CCZ1 CTSB SHKBP1 DNAJB14 TRAPPC3 ELP3 CFL1 PHB2 MAP3K20 APH1A MBD3 RASAL1 DDX28 NXF1 TAF15 PTPDC1 PSMD2 LDHA TYK2 ACADS PKP1 CAPN2 SYNJ2 RPL5 ARHGAP1 TONSL GALC AZGP1 DRC4 PSMD9 ARHGEF10 ARFGAP2 ANAPC7 MPRIP PMVK IQGAP3 RPL13 CHD4 SAFB AMZ2 TXNDC11 LPCAT1 MAD2L1 ABHD12 EIF3C LRPPRC PHKG2 SART3 PREB SLC75A1 TTC21B AMBRA1 ARHGAP26 CRTAP EIF2S1 UPF1 RANBP6 IGBP1 PDZD8 NDUFA9 PLS3 SORT1 RIPOR1 DHX15 RPS6 LLGL1 AP1M1 MAP3K4 EIF3H GAB1 PLRG1 DNAJA3 SPTLC1 AIFM1 SEL1L AFG2B PFDN2 KLHL22 PNO1 AP3M1 KIF11 RAP1GAP RHOD USP30 VPS13B IPO8 EIF6 LRP10 TOR1AIP2 NEFM WDHD1 EVC IL1RAP SLC30A7 HIP1R MYH11 DEF8 MYO1A RFC5 NR2F1 CASK SPNS2 CAB39 LPCAT4 IFT122 CAMK2D SPTLC2 ENO1 TPP1 RANBP3 TAGLN KRT6B CTTN ATP6V0D1 PIP EIF4G2 AKT2 CTNND1 UGGT2 RBM17 RAN RER1 H2AC11 EXOC1 CNTRL PPP3R1 MYL12A SMC2 ERAP1 NUP107 TECR NIPSNAP2 PPP6R2 ESRP1 SLC2A8 ANKRD54 SIRT2 DNAJB11 PIGO MIDN PI4K2A IQGAP2 EVI5L MOB1B SLFN5 WDR44 CBFB FXR1 RBBP4 SCAF4 MTA1 LRRC15 WDR11 ARL5B STEAP2 ATP5PD TRAP1 BMP2K YY1AP1 SERPINH1 SIGIRR HSPA9 DNAJC9 IMPDH2 WDR37 VARS1 BAK1 SLAIN2 HABP4 ZNF100 EIF4G3 KRT84 DNAJB2 FUS EIF4B ERBIN HSPA14 HK1 PACS1 SMC4 CIRBP TPST2 GFPT1 MSH2 AP2B1 DYNC1I2 RPL10A SDF2 ATP5F1D WDR59 G3BP1 MON2 SHROOM1 FUZ TAOK1 RBM47 GNAI2 UGGT1 MELK ATP5PO RAB11FIP2 MMS19 SLC25A16 EXOC4 ACACB ASAH1 CCN1 AGPAT5 NUDT16L1 ARFGEF2 ARHGAP10 TSLIG3A TRIP12 MKS1 BMP8A ARHGEF40 ATP6V1G2 VSIG8 THBS1 HCFC1 PCSK9 NUCLEOLIN BAG4 SMAD2 STARD3NL ATG16L1 ITGA3 TULP4 TOR2A MYH10 MMP14 SBF1 UCK1 SF3B4 TCERG1 FAR1 CBX4 ST13 NPHP3 CNOT9 CYP1B1 ATP1A1 AP2M1 ZNF281 DUSP11 TAF6 PLCH1 ELP4 ATF7 PTPN23 ARHGAP18 SBNO1 SAV1 BAG5 TLR2 AVL9 ANAPC1 UBE3B VAT1 PPFIBP1 HNRNPM PDE7A HSPA4 CHAF1B NOTCH2 SLC30A9 TEX10 SFXN4 IPO5 PDS5B SYNE1 SART1 PRMT1 CLASP2 SLC25A39 CBX2 NDUFAF1 PAFAH1B1 MATR3 MYOF DHRS13 PLEKHH2 VCAN GLIS3 FKBP4 SSR3 SRSF3 ALB GGCX EIF5A PSMB1 DAAM1 NUDT5 THRAP3 TUBGCP5 ATRIP RBM10 ARMC8 EED OXTR NOP10 SLC3A2 ARHGEF18 FCSK IFT43 TIMM23 ARHGEF2 FBXO6 ATP5PB DDX5 SUZ12 TCP1 PTPRJ UTRN RBFOX2 H3C1 ADCK2 PSMD6 GPN1 RPS7 UQCRQ PNPLA6 S100A4 ARNT DERA TOMM70 LAMC1 ESS2 TUBB4A MYO1C CDC50A LEMD2 DHCR7 CNNM3 TXN TTBK1 TTC3 CTNNA2 PKP3 RPS6KB2 SLC25A4 USP14 UBAC2 RPL23A VEPH1 CNP HK2 VCP TMEM17 TTF2 EIF3B TFAM TPI1 NMD3 NOL10 MACF1 NNT STX17 ANGEL2 NIPSNAP1 TMEM185B HEATR6 TNS3 IGF2R TSC22D2 COPG2 SON FBL EP400 BCL2L11 INTS7 FYCO1 CTSD PIH1D1 CTDSP1 TOP2A CDC42EP1 MLF1 BCAR1 ILF3 RPAP3 CDC45 GPAT4 WDR18 DST ERGIC2 GPC1 RPS26 SRP68 ABCB7 SCAPER DIDO1 UQCRC2 ABCD3 LAMA5 BOLA2 ATOSA HDAC2

Column: NIHMS1945785-supplement-MMC2.xlsx-Table_S4-Unnamed_3
Caption: loci identified from genome-wide association studies (GWASs) show that exact replication can be challenging (**Table S1**)
Genes (101): LOXL2 UPF2 LRWD1 NOTCH2 ADD3 ERC2 ATP5PB AP4M1 MAP3K20 CCN1 IQGAP3 DNA2 AGPAT5 SSR3 SERPINE2 SPTSSB SMIM20 TCP11L1 SRRT RBPMS SBNO1 RTN4 STARD13 RAB3C TAF6 STIL HS6ST1 HSPA1B DNM1 PAX8 AFAP1 SERPINH1 SPRR3 BAG6 TUSC3 PLEKHH2 RPE SPTBN2 RFC4 LIPN POLR3C PCLO SLC2A8 CALU PRRC2A NOP58 RAI14 PEG10 RIN1 GPAM DNAJB8 FXR1 HSPA8 TTC13 TRIP12 DYNC2LI1 KIF14 PCOLCE TUBA1C ARHGEF17 TUBA1A HSPA4L SLC39A7 CSNK2B PTPDC1 AP5Z1 TUBB PIGX SMC5 IMPDH1 GAS6 RAF1 RFC5 DERA RPA2 DOCK7 BLK SLC25A16 NAP1L1 THEM6 CSTA MCM7 GPC1 SMPD2 WDR77 SFRP1 DNAJC16 COPG2 RBMS1 TJP2 EEF1G NEU1 ZNHIT6 FCHSD1 ARL4C PI4K2A JAK2 MEST FLOT1 MAD2L1 CRTAP

Column: NIHMS1945785-supplement-MMC2.xlsx-Table_S7-Unnamed_15
Caption: loci identified from genome-wide association studies (GWASs) show that exact replication can be challenging (**Table S1**)
Genes (428): VCF1 DHX9 GID4 LRRK2 NAT8 ZXDA CDON MT-ATP6 ZMYM3 RNF43 BECN1 ABCC6 TUBB4A PPP1R10 STEAP3 TRIM9 GLA ACVRL1 TMEM100 HTRA1 STAT5A EYS PIEZO1 MRS2 PHB2 INSR MAFA AURKAIP1 CLYBL SPTB HFE RNF113B TPRX1 PTPN3 TPSG1 NCK1 SH2D1A APOLD1 R3HDM1 INF2 COL3A1 GPR161 SLC41A2 ACTL6B HECTD1 GABBR2 CDC42BPB FLNC BRCA2 ZNF85 RHD SSC5D BRINP3 PSRC1 ASXL1 SPTA1 SMPD1 ATG14 SREBF1 TBP NUTM1 ADGRL3 LLGL2 AMT CLTRN XNDC1N TBX5 CASR TBX4 RDH8 TENM4 CDKN1A ZDHHC23 NR2E3 CNOT1 KCNK16 SRRM2 KMT2C PTPRQ RPL10A POLE FKBP1A RSPH4A ZNF532 COL5A2 KCNAB2 MACF1 BRCA1 TLN1 PEX2 NDUFV1 ABCB1 SBF1 PLEC LGMN MAOB FAM24B DLG2 GABBR1 CBFA2T2 BBS7 ABCC2 TUBB3 HLA-DRB1 KISS1R NOP9 CTCF MT-ND4L BSCL2 COL6A3 HS3ST4 SPEG KMT2D PI4KA RANBP2 PAXX CCT3 YTHDF2 VPS37D AIRE CHAMP1 ATP2A2 PKLR FGD5 GJB2 CFAP52 ZIC3 G6PD TYR HYI TIAM1 AASDHPPT WNT9B DNAH9 PACS1 CCDC172 FLII WDR87 ENTPD2 CEP76 PHYHD1 FOXE1 CDKN1C USP44 KICS2 PRKRA FZD5 CORIN ZFTA TMEM147 MAMLD1 F8 HRCT1 MT-CYB FUT9 IQCB1 SS18 CHD7 ZNF787 ARHGAP9 DMD SUPT16H ZNF625 KEAP1 MAP3K20 SYNE2 PGK2 HSD17B10 ZEB1 CECR2 ADGRL2 DIDO1 DEF6 GBGT1 NFKB1 AVPR2 DCTN3 SMARCA4 REV1 JAG1 MTOR SLC1A3 FGFBP1 STAM2 KCNG4 BARD1 GK KAT6B GSTM3 SETD5 TMF1 BRIP1 TNFSF15 NDUFA10 MLH3 PKHD1 IRF5 C5orf58 LTV1 RP1 SMARCA1 PTPRT STIL ABHD4 CACNA2D4 NOTCH4 TBC1D8B CHEK2 LIN54 NHSL2 ATN1 FTSJ1 RAB4B LOC400499 RNF13 DSP DNAH17 MSH3 SLC7A2 ARHGEF6 SEZ6L2 STXBP2 C1S COL4A3 MYNN SCIN CHD1 NF2 OBI1 LRP1 UXS1 GSN FBXL2 CC2D2A MRPL44 ARHGAP23 ERCC4 CD40LG AMHR2 TRIM31 DPP9 PDE4C CASP10 CLCN7 SELENON HASPIN ULK4 APC2 NEB CDKN1B TP73 PIK3CD FIG4 PHOX2B MYH11 MIDEAS RAD54B PRELID2 PDE11A FREM1 HLTF FGF14 PRC1 RNF217 TANC2 SLC26A4 TMPRSS12 PSMG3 NAALAD2 LHX4 LYST CDH16 KCNQ1 SLC9A6 MMP21 UGT2A1 SLC11A1 SLCO1B3 FGA SEMA3E GANAB MSH6 HS3ST6 KIF1A CNNM4 ACE2 GRIN1 LMF1 MT-ND1 CPEB1 GCK MAST3 ZNF723 PGAM2 DMPK DENND2B COL5A1 DYSF ZNF470 FBF1 DDX6 SLC8A2 MALRD1 TAAR6 DNAH5 SCN1A GATA6 KIF23 MAPKAPK2 TFR2 SERPINA1 ADAM28 DCHS1 NOS1 IPPK NSD1 TNFRSF1A MYH7B DNAH10 KL TERT CCL8 GDE1 RHBDF2 GFI1 PDZD2 ALDH1A1 ASH1L NAGLU GNA11 SETD2 RFX6 ATM SSH3 MUC5B KRT28 TSC2 XYLT1 MTRFR MTTP SLC26A9 POLG HS6ST2 TRIM62 KIF5B RYR1 XIRP2 PKD1L1 CSF1 CPAMD8 SSRP1 NR4A2 USP9X CFLAR ZSWIM6 WFS1 ATP11A NEUROD1 EML2 ESR1 MAGT1 DLG5 ATXN2 SPG11 CLCN1 AR OPLAH RNF133 SPTBN1 SLC16A12 RABGAP1 DAO RRM2B DMXL2 MKKS KIFC2 SETD1B CMSS1 POLR3H POU1F1 SMOC2 USF3 NXPE3 APOA1 ACVR2B GJC1 ETFDH ARVCF ART5 TSTD2 SMG7 PIH1D2 TENT4B ACTG2 PRKCG LONP1 CRYM FZD2 CSNK1G1 MCM6 CDC42BPA RFESD ZNF629 TEX38 MID1 IRF2BPL HTT TUBB6 APC TBL2 F11 CLCN6 NTRK2 CCDC40 SPANXN1 CPT2 PNLIPRP1 EPPK1 PTPRD PAX6 MYCN PDGFRL COL11A1 DICER1 SAMD4A NSD2 AHCTF1 BTD

Column: NIHMS1945785-supplement-MMC2.xlsx-Table_S7-Unnamed_16
Caption: loci identified from genome-wide association studies (GWASs) show that exact replication can be challenging (**Table S1**)
Genes (83): DPP9 ASH1L MYH11 POLG PKHD1 AHCTF1 ADGRL2 GANAB PACS1 DDX6 TLN1 MAGT1 SBF1 SPTB TMPRSS12 DNAH5 DIDO1 KIF23 GSN RAD54B RANBP2 CCT3 BARD1 TUBB4A UXS1 KIF1A STXBP2 LTV1 SCIN NDUFV1 STIL DYSF IQCB1 PHB2 RPL10A DSP CDC42BPB MTOR LLGL2 SSRP1 CNOT1 CDH16 MSH6 BRIP1 DLG5 SPG11 POLE FGD5 HSD17B10 SPTBN1 FLNC KIF5B ATM MACF1 PSMG3 TUBB6 TUBB3 LRP1 USP9X CC2D2A FLII TSC2 PLEC SMG7 PI4KA SMARCA4 TBP PDZD2 YTHDF2 HECTD1 MYNN HTT NFKB1 DHX9 SYNE2 ATP2A2 STEAP3 WFS1 RABGAP1 LONP1 PDE4C MCM6 HLTF
